Paper: PMC7925649
Gene lists read by software from the paper's tables and supplementary files (Rummagene). Names were converted to human gene symbols, whatever the organism studied; row order is not kept.

Column: 41598_2021_83882_MOESM2_ESM.xlsx-Supp_Table1-Unnamed_1
Caption: similar trend was observed in post-operative comparison between LCOS and No-LCOS groups (Supplemental Table **1**)  Supplementary Tables
Genes (22): ACTR2 APBB1IP ATP2B4 AZU1 CBL ELANE FBXL3 HK2 HNRNPDL HRH2 KDM6B MAST3 PACSIN2 PRKAR1A QKI SF3A2 SPATC1L STAT6 SVIL TRABD TRIOBP ZNF652

Column: 41598_2021_83882_MOESM2_ESM.xlsx-Supp_Table4-Unnamed_2
Caption: similar trend was observed in post-operative comparison between LCOS and No-LCOS groups (Supplemental Table **1**)  Supplementary Tables
Genes (6): CYC1 FOXO3 GRB2 GYPA LYN PIK3CB

Column: 41598_2021_83882_MOESM2_ESM.xlsx-Supp_Table4-Unnamed_3
Caption: similar trend was observed in post-operative comparison between LCOS and No-LCOS groups (Supplemental Table **1**)  Supplementary Tables
Genes (10): ALAS2 COX8A GRB2 IL2RB LDHA LYN PIK3CB PIK3R3 PRKACB STAT5B

Column: 41598_2021_83882_MOESM2_ESM.xlsx-Supp_Table4-Unnamed_4
Caption: similar trend was observed in post-operative comparison between LCOS and No-LCOS groups (Supplemental Table **1**)  Supplementary Tables
Genes (6): AKT3 FOXO3 PIK3R3 PRKACB PTPN6 UQCRC1

Column: 41598_2021_83882_MOESM2_ESM.xlsx-Supp_Table4-Unnamed_5
Caption: similar trend was observed in post-operative comparison between LCOS and No-LCOS groups (Supplemental Table **1**)  Supplementary Tables
Genes (5): AKT3 LDHA MAPK3 PIK3CB STAT5B

Column: 41598_2021_83882_MOESM2_ESM.xlsx-Supp_Table4-Unnamed_6
Caption: similar trend was observed in post-operative comparison between LCOS and No-LCOS groups (Supplemental Table **1**)  Supplementary Tables
Genes (5): AKT3 GRB2 MAPK3 PIK3R3 PTPN6
